Paper: PMC10330802
Gene lists read by software from the paper's tables and supplementary files (Rummagene). Names were converted to human gene symbols, whatever the organism studied; row order is not kept.

Column: v319.xml-Table_2-MDM
Genes (22): CDH4, CYTH2, DIDO1, EEF1A2, GATA2, GDF7, JSRP1, LRRC34, LRRC41, LRRC8D, LYPLAL1, MDFI, MPZ, NBPF8, OBSCN, SEPTIN9, SFMBT2, SQSTM1, VILL, ZNF506, ZNF90, ZSCAN31

Column: v319.xml-Table_3-MDM
Genes (6): CDH4, CYTH2, DIDO1, JSRP1, LRRC8D, NBPF8
